Gene lists read by software from the paper's tables and supplementary files (Rummagene). Names were converted to human gene symbols, whatever the organism studied; row order is not kept.

Genes (10): CREB1, ESR1, FOS, FOSL1, MYC, RELA, SP1, SP3, TFAP2A, TP53
Column: mmr-13-05-3920.nxml--TF
Caption: microRNA nodes with the highest degrees in this synergistic regulatory network are listed in **Table I**  Top 10 TF, microRNA and DEG nodes with highest degree in the TF-microRNA synergistic regulatory networkJUNMCL1EGR1HMGA1CCNE1HMOX1IRF1LDLRHNF4AH3F3B

Genes (10): CCNE1, EGR1, H3-3B, HMGA1, HMOX1, HNF4A, IRF1, JUN, LDLR, MCL1
Column: mmr-13-05-3920.nxml--DEG

Paper: PMC4838149
